Paper: PMC9409147
Source: Rummagene, which extracts columns of genes from supplementary tables. Genes are given as human symbols even where the study used another organism, and not in the table's order.

Column: ijms-23-09479.nxml--Cytokines
Caption: shared by all these cytokines, with the exception of IL-18 (IL-18RAcP or IL-18Rβ chain) (**Table 1**)  IL-1 family cytokine membersIL-1IL-1βIL-1RaIL-18IL-33IL-36IL-36βIL-36γIL-36RaIL-37IL-38
Genes (6): IL18 IL6R IL1B IL37 IL36RN IL38
